Paper: PMC10121712 (part 18 of 38)
Source: Rummagene, which extracts columns of genes from supplementary tables. Genes are given as human symbols even where the study used another organism, and not in the table's order.

Column: 41467_2023_37437_MOESM11_ESM.xlsx-Microglia_6_8-Unnamed_0
Caption: compared to all other cell states in the same cell type (Supplementary Datasets 7, **8**)  Supplementary Dataset 8
Genes (372): ABCA2 ABCA8 ABCC4 ABLIM1 ACER2 ADCY2 ADCY5 ADGRL2 ADGRL3 ADIPOR2 AFF3 AGAP1 AGBL4 AKAP6 AMER2 ANAPC16 ANKRD12 ANKRD18A ANKS1B ANLN ANO4 AP4B1 APBB2 ARFGEF3 ARHGAP17 ARHGAP21 ARHGAP31 ARHGAP5 ASIC2 ASTN1 ATP2B1 ATP6V1C1 ATP8A2 ATRNL1 BANP BAZ2A BBX BCAS1 BRINP3 C10orf90 C1orf226 CA2 CACNA1A CACNA1B CACNA1C CACNA2D3 CACNB2 CADPS CARNS1 CBR1 CCDC88A CCP110 CCSER1 CDC42BPA CDH12 CDH18 CDH19 CDK17 CDK18 CDK19 CELF2 CERCAM CFAP68 CGAS CHL1 CHN1 CHRM3 CILK1 CLDND1 CLMN CNOT4 CNTN1 CNTN2 CNTN4 CNTN5 CNTNAP2 CNTNAP4 CNTNAP5 CPE CPOX CSF1R CSMD1 CSMD3 CTNNA2 CTNNA3 DCDC1 DCLK1 DLG1 DLGAP1 DLGAP2 DNAJB1 DNAJC6 DNM3 DOCK1 DOCK10 DOCK5 DOCK9 DPP10 DSEL EDIL3 EFCAB13 EFNA5 ELMO1 ENPP2 EPHA6 ERBIN ERC2 FA2H FAM107B FCGR2A FEZ1 FGF1 FGF12 FGF14 FGFR2 FLRT2 FMNL2 FOCAD FOLH1 FRMD5 FRMPD4 FRYL FXR1 GABBR2 GABRB1 GABRB2 GALK2 GALNT17 GLS GNA15 GNAI1 GPBP1 GPC6 GPHRB GPM6A GPM6B GPR37 GPRC5B GRIA1 GRID2 GRIK1 GRIK2 GRIN2A GRIN2B GRIP1 GRM3 GRM5 GRM7 HCN1 HERC4 HHIP HIBCH HIKESHI HIP1 HIPK2 HS6ST3 HSPA1A HSPA6 HSPA8 IL1RAPL1 IRF2BP1 KALRN KANSL1L KCNC2 KCND2 KCNH7 KCNH8 KCNIP1 KCNIP4 KCNJ2 KCNQ3 KCNQ5 KCTD16 KDM5A KHDRBS2 KIAA1217 KIF13B KIF21A KIF6 KLHL32 KLHL4 KTN1 LAMP2 LDB2 LDLRAD4 LINGO2 LRFN5 LRP1B LRP2 LRRC4C LRRTM4 LSAMP MAG MAL MAML2 MAP2 MAP7 MAPK10 MAPT MARCHF1 MAST4 MDGA2 MEGF10 MFSD1 MITD1 MMP16 MORC4 MRTFB MS4A6A MT-ATP6 MT-CO3 MT-ND1 MT-ND4 MTUS2 MYO6 MYT1L N4BP2L2 NALF1 NAV3 NBEA NCAM1 NCAM2 NCKAP5 NDRG1 NEBL NEGR1 NELL2 NFASC NKX6-2 NR2C2 NR3C1 NRCAM NRG1 NRG3 NRGN NRXN1 NRXN3 NTRK3 OGT OPCML OTULIN OXR1 PALM2AKAP2 PBX1 PCDH7 PCDH9 PCSK6 PDE4B PDE4D PDE8A PDZRN3 PEX5L PHACTR1 PHLPP1 PIAS2 PIEZO2 PIGT PIP4K2A PLA2G4C PLAAT3 PLCB1 PLCL1 PLD1 PLOD3 PLP1 POLB POLR2F PPM1H PPP1R15A PPP4R2 PRKACB PRKG1 PRUNE2 PSG8 PTGER4 PTPRD PTPRN2 PTPRT PXK QDPR QKI R3HDM1 RAB3IP RAB40B RALYL RANGAP1 RBFOX1 RBFOX3 RFTN2 RGS6 RGS7 RHBDD1 RIMS1 RIMS2 RNF150 RNF220 ROBO2 RORA RPS6KA2 RTN4 RUNX1 RYR2 SCN2A SCN8A SEMA6A SEPTIN7 SH3D19 SH3GL2 SH3GL3 SH3TC2 SHISA9 SHROOM4 SHTN1 SIK3 SIRT2 SLAIN1 SLC24A2 SLC31A2 SLC35F1 SLC44A1 SLC5A11 SLCO1A2 SLCO2B1 SNAP25 SNTG1 SORBS2 SOX5 SPARCL1 SPOCK1 SPOCK3 SQSTM1 SRGAP3 ST18 ST6GAL1 STXBP5L SYN2 SYN3 SYT1 TACC1 TAFA1 TAFA2 TAOK3 TCP11L2 TF TJP1 TLE4 TLN2 TMEFF2 TMEM132B TMEM132D TMEM144 TMEM165 TMEM178B TMEM232 TMEM243 TMTC2 TRIM26 TTLL7 U2SURP UGT8 UNC5C UNC5D VPS13C WHRN XKR4 XPO1 ZBTB11 ZC3HAV1 ZHX2 ZNF385B ZNF536 ZNF83

Column: 41467_2023_37437_MOESM11_ESM.xlsx-Microglia_7_8-Unnamed_0
Caption: compared to all other cell states in the same cell type (Supplementary Datasets 7, **8**)  Supplementary Dataset 8
Genes (470): ABCA2 ABCA8 ABCC4 ABHD3 ACER2 ADAR ADCY5 ADCY7 ADGRL3 AFF1 AFG2A AGAP1 AK5 AKAP13 AKAP6 AMER2 ANK3 ANKAR ANKS1B ANO4 AOAH APBB2 APP ARAP1 ARAP2 ARFGEF3 ARHGAP20 ARHGAP21 ARHGAP26 ARHGAP5 ARID1A ARL6IP5 ASPM ATAD2 ATAD5 ATG2B ATG4C ATL2 ATP2C1 ATP6V0A1 ATP6V1C1 ATP8A1 ATP8B4 BAG3 BARD1 BAZ2A BAZ2B BBS9 BBX BCAS1 BLTP1 BRCA1 BRCA2 BST2 C10orf90 C14orf132 C17orf67 CA2 CACNA2D1 CACYBP CADM2 CAMK1D CARMIL1 CARS1 CASP1 CASP5 CCDC13 CCDC14 CCT4 CCT5 CDC27 CDC42BPA CDH20 CDON CENPF CENPI CENPP CEP128 CEP152 CEP192 CERCAM CERS6 CFLAR CHCHD3 CHD9 CHMP6 CHORDC1 CHST11 CIT CKAP5 CLEC7A CLIC2 CLIP2 CLIP4 CLMN CLSPN CNOT2 CNTLN CNTNAP4 COBL COL4A5 COL9A2 COLGALT2 COX19 CPEB1 CPEB2 CPOX CRYAB CRYZ CSF1 CTBP2 CTNNA3 CTNND2 CWF19L2 CYP27A1 CYP39A1 DCDC1 DDB2 DENND2A DENND2B DIP2C DISC1 DLC1 DLG2 DMD DNA2 DNAJA1 DNAJA4 DNAJB1 DNAJB2 DNAJB6 DNAJC6 DNER DNM3 DOCK4 DOCK9 DPH6 DPP6 DPYSL2 DSCAM DSCAML1 DSEL DST EDIL3 EEIG2 EFCAB11 EFCAB13 ENOX1 ENPP2 ERBIN ETV6 EZH2 FAF1 FAM107B FAM168A FANCA FANCC FANCI FAXDC2 FBXL14 FBXL7 FCGR2A FGF1 FGFR2 FKBP4 FOLH1 FOXN3 FRMD5 FUT9 FXR1 GAB1 GALNT10 GATM GEN1 GINS1 GLRX GLS GNAI1 GNG2 GPBP1 GPD2 GPHRB GPM6B GPRC5B GRB10 GRID1 GRM3 GTF3C3 HDAC11 HECW2 HELLS HERC4 HHIP HIBCH HIKESHI HIVEP3 HMGB1 HNRNPU HS3ST5 HSP90AA1 HSP90AB1 HSPA1B HSPA4 HSPA4L HSPA6 HSPB1 HSPD1 HSPH1 IER5 IGSF11 IL1RAPL1 JAM3 KANK1 KANSL1L KATNAL2 KCNH8 KCNIP1 KCNJ2 KCNK13 KCNQ3 KDM5A KIAA0930 KIF1B KIF20B KIF6 KIRREL3 KIZ KLHL32 KLHL4 KNL1 KTN1 LARP4 LAT2 LCP1 LDLRAD4 LIFR LIMCH1 LIN54 LIPA LMNB1 LRIG1 LRMDA LRP2 LRRC7 MAFG MAGI2 MAL MAML2 MAML3 MAN2A1 MAP1LC3A MAP2K1 MAP7 MAPT MAT2A MATR3 MBNL2 MBOAT7 MDGA2 MEGF10 MEGF11 MEIS2 METTL21A MFAP3L MFSD1 MIB1 MITD1 MMS22L MORC4 MPDZ MRPS6 MRTFB MS4A14 MS4A6A MSN MT-CO1 MT-CO3 MTHFD1L MVB12B MYO1D MYO6 MYRF N4BP2L2 NAA16 NCAM1 NCAM2 NCAPD3 NCAPG2 NCKAP5 NDRG1 NFASC NFAT5 NFATC2IP NKAIN2 NLGN1 NOP58 NOVA1 NPAS3 NR3C1 NRIP1 NRP1 NSD2 OPA1 OTUD7A OTULIN OXR1 P2RX7 PALM2AKAP2 PAPOLA PARPBP PARVG PBX3 PCDH9 PCNX2 PCSK6 PDE1C PDE4B PDE4DIP PEX5L PHC2 PHLPP1 PHYHIPL PIK3CA PIP4K2A PKDCC PLA2G4C PLAAT3 PLCB2 PLCL2 PLOD3 POLA1 POLB POLR2F PPFIA2 PPID PPIL6 PPP1R15A PPP2CB PPP2R2B PRIM2 PRKACB PRKCA PRKD1 PRKDC PRUNE2 PTGES3 PTPRD PTPRK PTPRS PXK QDPR RAB11FIP4 RAB3IP RANGAP1 RAPGEF3 RB1 RBAK-RBAKDN RBL1 RCOR1 RFTN2 RNF220 ROBO1 RPL37A RREB1 RUNX1 RYBP SAMTOR SCAPER SCLT1 SCMH1 SDK1 SEM1 SEMA6A SERHL2 SERPINH1 SESN3 SH3D19 SH3GL3 SH3TC2 SHROOM4 SHTN1 SIK3 SIMC1 SLA2 SLAIN1 SLC24A2 SLC31A2 SLC44A1 SLCO2B1 SLCO3A1 SMC4 SMIM29 SNAP23 SNX3 SOBP SOS1 SOX2 SPECC1 SPIDR SPOCK1 SPOCK3 SPTBN1 SPTLC2 SQSTM1 SRGAP2 SRPK2 SSH2 ST13 ST18 ST6GAL1 STAG1 STAMBP STIM1 STIP1 STK32B STK40 SUGP2 SUGT1 SUSD6 SYK TACC1 TACC3 TANK TAOK3 TARS3 TBC1D9 TBCE TCP11L2 TEFM TIAM1 TJP1 TLE4 TLN2 TMEFF2 TMEM131 TMEM176A TMEM243 TMTC2 TNIK TRAF3 TRERF1 TRIM2 TSEN15 TSHZ1 TTC7A TTLL7 UBC UBE2B UBE2D2 UBE2D3 UBE2H UHRF1 UNC5C USP47 UTP23 UTRN VKORC1L1 WDFY2 WDHD1 WHRN YPEL2 ZBTB20 ZC3HAV1 ZFP36L2 ZGRF1 ZHX2 ZNF43 ZNF536 ZNF706 ZNF710

Column: 41467_2023_37437_MOESM11_ESM.xlsx-Microglia_7_all-Unnamed_0
Caption: compared to all other cell states in the same cell type (Supplementary Datasets 7, **8**)  Supplementary Dataset 8
Genes (2165): A2M AATF ABCA1 ABCA5 ABCA7 ABCB10 ABCC4 ABHD17C ABHD3 ABHD5 ABLIM2 ACACA ACACB ACAD9 ACAT2 ACBD6 ACER2 ACOT7 ACSL1 ACSL4 ACTL6A ACTN1 ACTN4 ACYP1 ADAM10 ADAM15 ADAM28 ADAP2 ADCK5 ADCY3 ADCY6 ADCY9 ADD3 ADGRA3 ADGRE2 ADGRG1 ADGRG5 ADK ADNP AEBP2 AEN AFF1 AFG2A AGAP1 AGFG2 AGPAT5 AHCYL2 AHI1 AK2 AKIRIN2 AKR1E2 ALAD ALDH7A1 ALG13 ALG5 ALKBH6 ALMS1 ALPK1 ALYREF AMD1 AMOTL1 ANAPC7 ANKFY1 ANKLE2 ANKRD26 ANKRD36 ANKRD36B ANKRD36C ANKRD44 ANKRD54 ANKRD6 ANKRD9 ANKS1A ANKUB1 ANLN ANO10 ANO6 ANP32A ANP32B ANP32E ANXA1 AOAH AP1B1 AP1M1 AP2A1 AP3B1 AP3M2 API5 APOE APOLD1 APPL2 ARAP1 ARFGEF1 ARHGAP10 ARHGAP11A ARHGAP12 ARHGAP15 ARHGAP20 ARHGAP24 ARHGAP33 ARHGAP6 ARHGDIA ARHGEF11 ARHGEF9 ARL13B ARL6IP6 ARPP19 ARRB2 ARRDC5 ARSB ARV1 ASAH1 ASAP1 ASCC3 ASF1B ASH2L ASPH ASPN ASRGL1 ASXL1 ATAD2 ATAD3A ATAD5 ATG10 ATL2 ATL3 ATM ATN1 ATP10D ATP23 ATP2A2 ATP2A3 ATP2C1 ATP5F1C ATP6V0A1 ATP8B3 ATP8B4 ATPSCKMT ATR ATRIP ATXN1 ATXN3 AUH AURKA AXL B3GLCT BACE1 BACE2 BANF1 BARD1 BAZ1B BAZ2B BBS7 BCAP29 BCL2 BCL2L12 BCL6 BCL7A BCL7B BDH1 BDP1 BHLHE41 BICD1 BICRAL BLM BMAL2 BMP2K BMP7 BMPR1A BNIP3L BORA BRCA1 BRCA2 BRF1 BRI3 BRI3BP BRICD5 BRIP1 BRME1 BTG3 BUB1 BUB1B BUB3 BUD13 C18orf54 C19orf25 C19orf47 C1QC C1orf159 C1orf21 C1orf35 C21orf58 C2CD3 C2orf69 C2orf92 C3 C3orf70 C4orf46 C5 C5orf34 C6orf89 C9orf40 CA13 CABIN1 CACNB3 CACUL1 CAD CADM2 CAMK1 CAMK1D CAMKK2 CAND1 CAND2 CANT1 CAPRIN1 CAPZB CARHSP1 CASK CASP2 CASP8AP2 CAV3 CBFB CBR3 CBR4 CBX5 CC2D1A CCDC117 CCDC134 CCDC137 CCDC138 CCDC14 CCDC146 CCDC15 CCDC150 CCDC167 CCDC171 CCDC18 CCDC34 CCDC43 CCDC7 CCDC73 CCDC77 CCDC82 CCDC88A CCDC93 CCHCR1 CCNA2 CCNB1IP1 CCND3 CCNE2 CCNF CCNH CCNQ CCP110 CCSAP CD14 CD37 CD74 CD81 CD83 CD84 CD86 CD9 CDAN1 CDC25C CDC27 CDC45 CDC5L CDC7 CDCA2 CDCA4 CDCA8 CDH23 CDIN1 CDIP1 CDK16 CDK19 CDK2 CDK2AP2 CDK5RAP2 CDK6 CDKAL1 CDKL1 CDKN2A CDKN2AIP CDKN2C CDKN2D CDV3 CEACAM1 CEBPD CEBPZ CELF2 CENPA CENPB CENPC CENPE CENPF CENPH CENPI CENPK CENPL CENPN CENPO CENPP CENPQ CENPU CENPX CEP112 CEP128 CEP131 CEP152 CEP162 CEP192 CEP250 CEP295 CEP41 CEP43 CEP44 CEP55 CEP57 CEP57L1 CEP70 CEP72 CEP76 CEP78 CEP83 CEP85 CEP89 CEP97 CERS6 CERT1 CFAP20DC CFAP44 CFDP1 CFLAR CGAS CHAF1A CHAF1B CHAMP1 CHCHD3 CHCHD6 CHCT1 CHD1L CHD2 CHD8 CHD9 CHEK1 CHEK2 CHRAC1 CHRFAM7A CHST15 CHST9 CHSY3 CHTF18 CHTOP CIP2A CIT CKAP2 CKAP2L CKAP5 CKS1B CKS2 CLASRP CLBA1 CLINT1 CLOCK CLSPN CLYBL CMC2 CMKLR1 CMPK1 CMSS1 CMTM4 CMTR1 CNOT1 CNOT10 CNOT9 CNTLN CNTRL CNTROB COA1 COG4 COLGALT1 COMMD4 COMT COPG2 COQ2 COQ3 COQ5 CPAP CPEB3 CPLANE1 CPM CPNE8 CPQ CPSF3 CPVL CR1L CRAT CREBL2 CREBRF CREBZF CRELD2 CRIM1 CSE1L CSF1R CSF2RA CSF3R CSGALNACT1 CSPP1 CTCF CTDSPL CTDSPL2 CTNNA3 CTNNAL1 CTPS1 CTPS2 CTSB CTSL CTSS CXXC1 CYB5B CYFIP1 CYRIA CYRIB CYTH4 D2HGDH DARS2 DAZAP1 DBF4 DBF4B DCAF1 DCAF12 DCAF15 DCAF16 DCAKD DCBLD1 DCBLD2 DCK DCLK2 DCLRE1C DCPS DCUN1D2 DCUN1D4 DDB2 DDO DDX11 DDX20 DDX23 DDX25 DDX39A DDX46 DDX5 DDX54 DDX55 DDX60 DEK DENND1A DENND1B DENND3 DENND6A DEPDC1B DERA DERL2 DERL3 DESI2 DGCR8 DGKH DHDDS DHFR DHRS13 DHRS4L2 DHRS7B DHX15 DHX35 DHX57 DHX8 DHX9 DIAPH1 DIAPH3 DIDO1 DISC1 DKC1 DLEU7 DLG1 DLG2 DLG5 DMAC2 DMAC2L DMC1 DNA2 DNAAF4 DNAJB1 DNAJC1 DNAJC9 DNMBP DNMT1 DNMT3B DOCK10 DOCK3 DOCK4 DONSON DPH6 DPY19L1 DPY19L4 DPYSL2 DRC8 DSCAM DSCC1 DSN1 DST DTL DTNA DTYMK DUS1L DUSP1 DUSP16 DUT DYNC2I2 DYNLL1 DZIP1L E2F1 E2F3 EAF2 ECI1 ECM2 ECT2 EDNRB EDRF1 EED EEF1D EEPD1 EFCAB11 EFL1 EFNB2 EHBP1 EIF2AK1 EIF2AK2 EIF2AK3 EIF2B3 EIF3A EIF4G1 EIF4G3 EIF5B EIPR1 ELF1 ELF2 ELL2 ELOVL5 ELOVL6 EMC3 EMC8 EML5 EML6 EMSY ENG ENKD1 ENO1 ENOPH1 ENOSF1 ENPP4 ENTPD5 EOGT EP300 EP400 ERCC3 ERCC6L ERGIC1 ERGIC2 ERI1 ERI2 ERLIN1 ERP29 ESCO2 ESRRB ESRRG ESYT2 ETAA1 ETNK1 ETS2 ETV1 EVA1C EVI5 EXO5 EXOC4 EXOC6 EXOG EXOSC2 EXOSC7 EXOSC8 EXOSC9 EXPH5 EZH2 EZR F8 FADS1 FADS2 FAF1 FAHD2A FAM110A FAM111A FAM111B FAM117B FAM120C FAM133B FAM13A FAM149A FAM161A FAM177B FAM184A FAM193A FAM24B FAM76B FANCA FANCB FANCC FANCD2 FANCG FANCI FANCL FANCM FARP1 FARS2 FARSB FBF1 FBN1 FBXL5 FBXO22 FBXO34 FBXO4 FBXO5 FCGR1A FCGR3A FCGRT FCHO2 FDPS FER FEZ2 FGD1 FGD2 FGD4 FHIT FHL1 FIGNL1 FILIP1L FIRRM FKBP5 FLNB FLVCR1 FMN1 FMNL1 FMNL3 FOXM1 FOXRED1 FOXRED2 FRMD4A FRS2 FRYL FSD1L FTH1 FTO FUS FUT8 FYB1 FZR1 G2E3 G3BP1 GALNT11 GALNT12 GAMT GAREM1 GARNL3 GART GAS2L3 GASK1A GATAD2A GATB GBE1 GBF1 GCNT2 GDI2 GEMIN2 GEN1 GGA2 GGH GGNBP2 GINS1 GINS3 GINS4 GKAP1 GLE1 GLMN GLO1 GLOD4 GLRX GLS GLYR1 GMEB2 GMNN GMPR GMPS GNAQ GNB4 GNG7 GOLGA8N GOLIM4 GORASP2 GPATCH2L GPATCH8 GPD1L GPD2 GPHN GPN1 GPNMB GPR137C GPR155 GPR176 GPSM2 GRK6 GSAP GSDMD GSK3A GSN GSS GSTCD GTF2H1 GTF2IRD1 GTF3C1 GTF3C5 GTPBP3 GTSE1 GUSB GXYLT1 H1-3 H1-4 H2AC6 H2AX H2AZ1 H2AZ2 H2BC18 H2BC5 H2BC9 H4C3 HAAO HACD2 HACD3 HACE1 HADH HADHA HAMP HAT1 HAUS1 HAUS2 HAUS5 HAUS6 HAUS8 HCFC1R1 HCLS1 HDAC1 HDAC2 HDAC6 HDGFL2 HDLBP HEG1 HELLS HELZ2 HENMT1 HERC2 HERC5 HERPUD1 HIF1A HIP1 HIRIP3 HLA-A HLA-DMB HLA-DPA1 HLA-DPB1 HLA-DQB1 HLA-DRA HLA-DRB1 HLA-E HLCS HLTF HMGA1 HMGB2 HMGN2 HMGXB4 HMMR HNRNPA1L2 HNRNPAB HNRNPD HNRNPF HNRNPH1 HNRNPL HNRNPLL HNRNPR HNRNPU HNRNPUL1 HP1BP3 HPF1 HPGDS HPRT1 HRAS HS2ST1 HS3ST4 HSD17B11 HSP90AA1 HSPD1 HSPH1 HTRA1 HTT IARS1 ICMT IDH1 IDH2 IDS IER5 IFI27L1 IFT122 IFT25 IHO1 IL10RA IL13RA1 IL17RC IL18 IL1RAPL1 IL6ST ILF3 IMMP1L IMMT INCENP ING2 INO80E INPP4B INPP5D INSR INTS2 INTS7 IPO5 IPO7 IPO9 IQGAP1 IQGAP3 ISOC1 ITFG1 ITGAX ITGB2 ITGB3BP ITM2B ITPKA ITPR2 ITPR3 JADE1 JAM2 JMJD1C JPH3 JPT1 JPT2 KANK2 KANSL3 KAT14 KATNAL1 KATNB1 KATNBL1 KBTBD2 KCNAB2 KCNC4 KCNIP4 KCNK13 KCNMA1 KCNN4 KCTD16 KCTD9 KDM4B KDM5B KDM7A KEAP1 KHDC1 KHDC4 KHDRBS1 KIAA0586 KIAA0753 KIAA1328 KIAA1958 KIF11 KIF13B KIF14 KIF15 KIF18A KIF18B KIF20B KIF22 KIF23 KIF24 KIF2A KIF2C KIF4A KIF5B KIFC1 KITLG KLF12 KLHDC4 KLHL15 KLHL22 KLHL23 KLHL24 KLHL42 KLHL6 KMO KMT2E KMT5A KMT5B KMT5C KNL1 KNSTRN KNTC1 KPNA2 KPNB1 KRCC1 KYAT1 L2HGDH L3MBTL2 LARGE1 LARP1B LARP7 LARS2 LCLAT1 LCMT1 LCMT2 LCORL LDHA LDLR LEMD2 LEO1 LETM1 LETMD1 LGR4 LIG1 LILRB4 LIMD1 LIMK2 LIN52 LIN54 LIN9 LIPA LIPC LMBR1L LMBRD1 LMF2 LMNB1 LMNB2 LMO7 LMTK2 LNPEP LNPK LPAR6 LPCAT2 LPCAT3 LPL LRCH1 LRMDA LRP1 LRP11 LRP8 LRR1 LRRC14 LRRC20 LRRC41 LRRC45 LRRC57 LRRC63 LRRCC1 LRRIQ3 LRTM3 LSM4 LUC7L2 LYN MACF1 MACROD1 MACROH2A1 MACROH2A2 MAF MAGI1 MAGI3 MAMDC2 MAML2 MAML3 MANBA MANEA MAP2 MAP2K1 MAP3K20 MAP3K21 MAP3K4 MAP3K6 MAP4 MAPK7 MAPK9 MAPKAPK5 MAPRE1 MARCHF1 MARCHF8 MAST2 MASTL MAX MAZ MBD2 MBD3 MBNL2 MBOAT1 MBOAT2 MBP MCF2L MCFD2 MCM10 MCM3 MCM4 MCM5 MCM6 MCM7 MCM8 MCM9 MCMBP MCPH1 MCU MCUB MDC1 MDN1 ME3 MED1 MED13L MED15 MED25 MED4 MEF2A MEF2C MEF2D MEI1 MELK MELTF MERTK METTL14 METTL15 METTL4 MFGE8 MFHAS1 MFSD6 MGA MGAT1 MGAT4A MGAT5 MGME1 MGMT MICA MICAL3 MICB MICU1 MID1 MIMS1 MIPEP MIS18A MIS18BP1 MKI67 MKLN1 MKS1 MLEC MLH1 MLH3 MLST8 MMP24OS MMS22L MND1 MNS1 MOB1B MOCOS MORF4L2 MOV10 MPDU1 MPHOSPH9 MPRIP MRC2 MRE11 MROH1 MRPL15 MRPS11 MRPS16 MRPS18B MRPS27 MRTFB MS4A4E MS4A6A MSH2 MSH3 MSH6 MSI2 MSL3 MSR1 MSRA MSTO1 MT-ATP6 MT-CO1 MT-CO2 MT-CO3 MT-CYB MT-ND4 MTA1 MTA2 MTBP MTCL1 MTCL2 MTHFD1 MTMR10 MTOR MTRF1 MTRFR MTUS1 MUTYH MVK MXD3 MXD4 MYBL1 MYBPH MYEF2 MYO19 MYO1D MZT2A MZT2B N4BP2L2 NAA38 NAA50 NAB1 NABP1 NACA NADK2 NAIP NAP1L1 NAP1L4 NASP NAV2 NBEA NCAM2 NCAPD2 NCAPD3 NCAPG NCAPG2 NCAPH NCKAP5 NCKIPSD NCOA3 NCOA6 NCS1 NDC1 NDC80 NDE1 NDOR1 NDUFAF6 NDUFB1 NDUFB6 NECTIN1 NEDD1 NEDD4 NEDD4L NEK4 NELFB NEMP1 NEMP2 NENF NET1 NETO2 NEURL1B NEXMIF NF2 NFASC NFAT5 NFATC2IP NFIA NFIC NFYB NHSL3 NIBAN1 NIN NIPA2 NKAIN2 NLRP1 NME3 NME4 NMRAL1 NMT1 NNT NOCT NOD1 NOL11 NOM1 NONO NOP56 NOTCH2 NPAS3 NPAT NPHP4 NPIPA8 NPL NPTXR NR2C1 NR2C2AP NR3C2 NRM NRP1 NSD2 NSD3 NSF NSFL1C NSL1 NSMCE2 NT5C3A NT5DC2 NT5M NTAQ1 NUCB2 NUCKS1 NUDC NUDT19 NUDT21 NUDT22 NUF2 NUMA1 NUMB NUP107 NUP153 NUP155 NUP160 NUP188 NUP205 NUP210 NUP214 NUP37 NUP43 NUP50 NUP54 NUP58 NUP62CL NUP85 NUP88 NUP98 NUSAP1 NVL NXT1 OAS3 ODF2 OGDH OGFRL1 OGG1 OGN OIP5 OLA1 OLR1 OMD OPN3 ORC1 ORC3 ORC6 ORMDL1 OSBPL5 OSBPL6 OSTM1 OTUD3 OTUD7A OXCT1 P2RX7 P2RY13 P2RY8 P3H2 PA2G4 PABIR2 PABIR3 PABPC1L PADI2 PAFAH1B1 PAG1 PAICS PAK1 PAK4 PALB2 PALD1 PANK1 PAQR4 PARD3B PARN PARP1 PARP14 PARP2 PARPBP PASK PAXBP1 PAXIP1 PAXX PBX3 PBX4 PCBP2 PCBP3 PCDH9 PCGF5 PCGF6 PCID2 PCNA PCNT PCTP PDE4B PDE4DIP PDE7A PDGFB PDIA5 PDIK1L PDLIM7 PDS5A PDS5B PDSS1 PDXDC1 PELI1 PER2 PEX16 PFKFB3 PFKFB4 PGAM1 PGAP1 PGBD5 PGCKA1 PGM2L1 PGP PHACTR2 PHACTR4 PHB2 PHF10 PHF19 PHF2 PHF7 PHIP PHLPP1 PHTF1 PHTF2 PHYKPL PI4KA PIAS2 PICK1 PID1 PIDD1 PIEZO1 PIGB PIGU PIGZ PIK3CA PIK3CB PIK3CD PIK3IP1 PIK3R5 PILRA PILRB PIM1 PIP4K2A PIP5K1A PITHD1 PKD1 PKD2 PKIA PKM PKN3 PKP4 PLAAT3 PLAGL1 PLCG1 PLCXD1 PLEKHH3 PLK1 PLK4 PLPP1 PLXDC2 PLXNC1 PMM1 PNRC2 POC1A POFUT1 POGLUT3 POGZ POLA1 POLA2 POLD1 POLD2 POLD3 POLDIP2 POLDIP3 POLE POLE2 POLH POLQ POLR1H POLR2A POLR2D POLR2H POT1 POU2F1 POU6F1 PPIA PPIG PPIH PPIP5K1 PPM1D PPM1G PPME1 PPP1R12B PPP1R8 PPP2R1B PPP2R2B PPP2R3B PPP4C PPP4R1 PPP5C PPRC1 PRDX3 PRELID2 PRELID3A PREX1 PRIM1 PRIM2 PRIMPOL PRKAA1 PRKAG2 PRKAR2B PRKCA PRKCB PRKDC PRKN PRMT7 PROCA1 PROSER3 PRPS2 PRPSAP1 PRR11 PRR12 PRRC2A PRRG4 PRTFDC1 PSAP PSIP1 PSMB5 PSMB9 PSMC3 PSMC3IP PSMD1 PSMD14 PSPC1 PSPH PSRC1 PSTPIP2 PTBP1 PTBP2 PTCHD4 PTDSS1 PTGES3 PTGFRN PTMA PTMS PTPA PTPDC1 PTPN14 PTPN22 PTPN7 PTPN9 PTPRC PTPRD PTPRM PXMP4 PYGL PYGO2 QRICH1 QTGAL QTMAN QTRT1 R3HDM1 RAB11FIP3 RAB1A RAB20 RAB23 RAB27A RAB39A RABEP2 RABL6 RAC2 RAC3 RACGAP1 RAD1 RAD18 RAD21 RAD23A RAD51AP1 RAD51B RAD51C RAD54B RAD54L RAD9A RAF1 RALGPS1 RALY RANBP1 RANBP17 RANGAP1 RAPGEF1 RASA1 RASGEF1C RASSF1 RASSF7 RASSF8 RAVER1 RB1 RBBP4 RBBP7 RBBP8 RBFOX1 RBFOX2 RBL1 RBM10 RBM14-RBM4 RBM15 RBM17 RBM42 RBM47 RBMX RBSN RCAN1 RCC1 RCCD1 RCSD1 RDX REC8 RECQL RECQL4 REEP3 REL RERE REV1 REXO1 REXO5 RFC1 RFC2 RFC3 RFC4 RFC5 RFWD3 RFX1 RFX2 RFXAP RGS1 RHBDF2 RHEB RHEBL1 RHOA RHOT2 RIC1 RIF1 RIN2 RIN3 RMDN3 RMI1 RNASE2 RNASEH2B RNF121 RNF13 RNF138 RNF144B RNF149 RNF150 RNF157 RNF168 RNF26 RNF4 RNF8 RNFT2 RNGTT RNPEP ROCK2 RP2 RPA1 RPA2 RPGRIP1L RPL13 RPRD1B RPS6KA2 RPS6KA5 RRM1 RRP1B RSRC1 RSRP1 RTF1 RTKN2 RTN3 RTTN RUFY1 RUMY1 RUMY4 RUNX1 RUNX2 RUSC1 RUVBL2 RYR1 S100PBP SAC3D1 SAE1 SAMD4A SAMTOR SANBR SASS6 SAT1 SAT2 SBNO1 SCAI SCAMP1 SCAPER SCCPDH SCD5 SCG5 SCIN SCLT1 SCMH1 SCML1 SCML2 SCRIB SDCBP SDCCAG8 SDE2 SDK1 SEC11A SEC14L1 SEC22A SELENOI SENP1 SEPTIN10 SEPTIN11 SEPTIN9 SERINC1 SERPINB9 SERPINE1 SESTD1 SETD1A SETD5 SF3A2 SF3B3 SFI1 SFMBT1 SFXN1 SGK1 SGO1 SGO2 SH3BGRL SHCBP1 SHISAL2A SHLD2 SHOC1 SHQ1 SHTN1 SIGLEC10 SIGMAR1 SIK2 SIMC1 SIN3A SIN3B SIPA1L2 SIVA1 SKA2 SKAP2 SKP2 SLA SLBP SLC11A1 SLC12A8 SLC16A1 SLC18B1 SLC1A3 SLC1A4 SLC20A1 SLC22A23 SLC25A12 SLC25A17 SLC25A24 SLC25A28 SLC25A35 SLC25A40 SLC25A53 SLC26A2 SLC26A6 SLC2A13 SLC2A4RG SLC2A9 SLC37A4 SLC38A12 SLC3A2 SLC4A2 SLC66A1 SLC71A2 SLC7A1 SLC8A1 SLC9A5 SLC9A9 SLC9D1 SLCO2B1 SLF1 SLF2 SLFN11 SLFN13 SLFNL1 SLX4 SLX4IP SMAD6 SMAP2 SMARCA2 SMARCA4 SMARCAD1 SMARCB1 SMARCC1 SMARCC2 SMC1A SMC1B SMC2 SMC3 SMC4 SMC5 SMC6 SMCHD1 SMCO4 SMG5 SMG6 SMIM13 SMPD4 SMTN SMYD3 SMYD4 SNAP23 SND1 SNRNP25 SNRNP40 SNRPA SNRPB SNRPD1 SNRPD3 SNRPG SNTB2 SNUPN SNX10 SNX16 SNX25 SNX27 SNX29 SNX5 SNX7 SOCS4 SORL1 SP1 SP3 SP4 SPAG1 SPATA33 SPATA6 SPATS2 SPATS2L SPC25 SPDL1 SPDYA SPECC1L SPEN SPICE1 SPIDR SPIN4 SPINDOC SPNS3 SPP1 SPPL2A SPPL2B SPRED2 SPTAN1 SQOR SRD5A3 SREBF1 SREBF2 SREK1 SRGAP1 SRGAP2 SRGAP3 SRPK1 SRR SRRT SRSF10 SRSF4 SS18L2 SSRP1 ST14 ST3GAL4 ST6GAL1 ST7 ST8SIA4 STAG1 STAG3 STARD9 STAT6 STEAP3 STIL STIM1 STK24 STK26 STK32B STK39 STK4 STK40 STMN1 STPG1 STRIP2 STRN STT3B STX7 SUCLA2 SUCO SUGP2 SUMO2 SUPT16H SUPT3H SUV39H2 SUZ12 SVIL SWT1 SYCE2 SYCP2 SYK SYNDIG1 SYNE2 SYNE3 SYT1 SYT17 SYTL3 TACC3 TADA2A TAF12 TAF15 TAF1B TAF5 TAF5L TAF6L TAGLN2 TANC2 TAOK2 TARS3 TBC1D1 TBC1D10B TBC1D22A TBC1D31 TBCD TBXAS1 TCEANC2 TCF19 TCF20 TCOF1 TCP11L2 TCTN2 TDP1 TEAD1 TECR TELO2 TENM4 TENT4A TET2 TFDP1 TFDP2 TFR2 TG TGFBI TGFBR1 TGFBR2 TGS1 THEM6 THOC1 THOC3 THOP1 THRAP3 TIAM1 TIMELESS TIMM13 TIMM23 TIMM23B TK1 TLCD3B TLR1 TLR2 TLR5 TM6SF1 TMC6 TMC8 TMCO4 TMEM106C TMEM107 TMEM11 TMEM116 TMEM120A TMEM131L TMEM143 TMEM156 TMEM161B TMEM201 TMEM237 TMEM245 TMEM38B TMEM41B TMEM44 TMEM71 TMEM94 TMEM97 TMOD3 TMPO TMTC3 TMX4 TNFAIP8 TNFSF13B TNIK TNKS2 TNPO2 TNPO3 TNRC6B TOE1 TOMM22 TONSL TOP2A TOP3A TOP6BL TOPBP1 TPD52 TPGS2 TPM4 TPR TPRKB TPX2 TRA2B TRAF2 TRAIP TRAPPC10 TRAPPC9 TREM2 TRIM11 TRIM13 TRIM24 TRIM26 TRIM28 TRIM33 TRIM37 TRIO TRIOBP TRIR TRMT13 TRMT1L TRMT61B TRMU TRNAU1AP TRPC3 TRPM2 TRPM7 TSC2 TSEN54 TSPAN14 TSPAN5 TSPAN7 TTC13 TTC14 TTC28 TTC39C TTF2 TTI1 TTI2 TTL TTLL12 TTLL5 TUBA1B TUBA1C TUBB TUBB4B TUBB6 TUBG1 TUBGCP3 TUBGCP5 TXLNA TXLNG TXNDC16 TXNIP TYK2 TYMS TYROBP U2AF2 UBA2 UBALD2 UBAP2 UBASH3B UBE2B UBE2D2 UBE2E2 UBE2H UBE2I UBE2S UBE2T UBIAD1 UBL3 UBN1 UBR7 UBTD2 UBXN11 UBXN2A UBXN2B UBXN8 UCK1 UCK2 UFD1 UGCG UGGT2 UHRF1 UHRF2 ULK4 UMPS UNC119B UNC5C UNG UPF2 UPF3A UQCC1 UQCC2 USP1 USP12 USP13 USP3 USP31 USP37 USP40 USP48 USP49 USP9X UTRN VAPB VASH1 VAV2 VDAC3 VDR VIM VKORC1L1 VPS13A VPS13C VPS28 VPS45 VPS8 VRK1 VSIG10 WASHC4 WBP4 WDCP WDFY2 WDFY3 WDHD1 WDR26 WDR4 WDR5 WDR53 WDR62 WDR7 WDR76 WDR90 WEE1 WLS WNT2B WRN WWOX XPO1 XPO4 XRCC2 XRCC3 XRCC4 XRCC5 XRN1 XYLB YAF2 YBX1 YPEL1 YPEL2 YWHAG YWHAQ YY1 ZBTB20 ZBTB4 ZC3H3 ZC3H4 ZC3H7A ZC3HC1 ZC4H2 ZCCHC14 ZCCHC8 ZDHHC12 ZDHHC13 ZDHHC14 ZDHHC17 ZDHHC20 ZDHHC6 ZDHHC8 ZEB2 ZFP30 ZFYVE21 ZGRF1 ZHX2 ZMAT3 ZMYM1 ZMYM2 ZMYM4 ZMYND11 ZMYND19 ZNF101 ZNF107 ZNF141 ZNF184 ZNF214 ZNF215 ZNF236 ZNF257 ZNF280B ZNF282 ZNF317 ZNF318 ZNF324 ZNF347 ZNF354C ZNF367 ZNF414 ZNF43 ZNF439 ZNF441 ZNF519 ZNF569 ZNF584 ZNF592 ZNF611 ZNF624 ZNF654 ZNF66 ZNF680 ZNF681 ZNF682 ZNF684 ZNF704 ZNF714 ZNF718 ZNF724 ZNF726 ZNF730 ZNF736 ZNF749 ZNF789 ZNF823 ZNF83 ZNF845 ZNF846 ZNF85 ZNF850 ZNF90 ZNF93 ZNG1E ZNRF3 ZRANB3 ZSWIM9 ZWILCH

Column: 41467_2023_37437_MOESM11_ESM.xlsx-Microglia_8_all-Unnamed_0
Caption: compared to all other cell states in the same cell type (Supplementary Datasets 7, **8**)  Supplementary Dataset 8
Genes (541): AADAT ABCA2 ABCA8 ABCC2 ABTB2 ACADSB ACVR1C ADAM12 ADAMTSL3 ADARB2 ADCY5 ADGRL3 ADI1 ADIPOR2 ADPRHL1 ADPRS ADSS2 AGAP1 AIF1L AK5 AKAP11 AKAP6 ALDH3A2 AMER2 ANAPC11 ANK2 ANK3 ANKRD18A ANKS1B ANLN ANO4 AOPEP AP4B1 APBB2 APLP1 APOLD1 ARAP2 ARFGEF3 ARHGAP26 ARPP21 ASAP2 ASB6 ASPA ATG2B ATG4C ATL1 ATP10B ATP8A1 B3GAT1 BBX BCAR1 BCAS1 BOK BTBD8 C10orf90 C12orf43 C12orf76 C14orf132 C21orf91 CA2 CACNA2D1 CACNG7 CADM2 CALD1 CALN1 CARNS1 CASKIN2 CBR1 CCDC200 CCDC88A CCP110 CCSER1 CD22 CD82 CD9 CDC42BPA CDH19 CDH20 CDK17 CDK18 CDK19 CDKL1 CDKN1C CELF2 CEP97 CERCAM CFL2 CILK1 CLASP2 CLCN4 CLDND1 CLIP4 CLMN CLNS1A CNDP1 CNKSR3 CNP CNTN2 CNTNAP4 COBL COL4A5 COLGALT2 CORO2B CPEB1 CPOX CPQ CRB1 CREB5 CRTAC1 CRYAB CSMD1 CSMD2 CTNNA2 CTNNA3 CTNND2 CTTN CXXC4 CYP7B1 DAAM2 DACT3 DAPK2 DAZAP1 DCTN2 DDIT3 DIP2C DIXDC1 DLC1 DLG1 DLG2 DLL1 DNAH12 DNAJC6 DNER DNM3 DOCK1 DOCK5 DOCK9 DOHH DPP10 DPP6 DPYSL5 DSCAML1 DSEL DST DYSF EBF4 ECHS1 EDIL3 EFHD1 EFR3B EIF2S3B ELAPOR1 ELAPOR2 ELAVL3 ELOVL7 ENDOD1 ENOX1 ENPP2 ERBB3 ERBB4 ERBIN ERMN ESRRG EVA1C EXOC6B EXOC8 FA2H FAM107B FAM124A FAM13C FAM171A1 FAM222A FAN1 FAT4 FAXDC2 FBXL7 FBXO32 FEZ1 FGF1 FGFR2 FIGN FOLH1 FRMD5 FRYL FSTL3 FUT8 FUT9 GALNT13 GALNT15 GFPT2 GLRX3 GLTP GNAI1 GNAO1 GOLGA7 GPM6B GPR37 GPRC5B GRB10 GREB1L GREM1 GRID1 GRM3 HAPLN2 HECW2 HEPACAM HEY2 HHIP HIP1 HIP1R HIPK2 HS3ST5 HSD11B1 HSD17B6 IFI27L2 IFT88 IGSF11 IL17D IL17RB IL1RAPL1 ING1 IQCK IRAK1 IRF2BP1 ISCA1 ITGA2 ITGB8 JAKMIP2 JAKMIP3 KANK1 KCND2 KCNH8 KCNIP3 KCNIP4 KCNJ2 KCNK1 KCNK13 KCTD3 KCTD8 KIAA0586 KIAA0930 KIAA1755 KIF13B KIF1B KIF3A KIF5C KIF6 KIRREL3 KLHL3 KLHL32 KLHL4 LAMP2 LARP6 LAYN LDLRAD3 LIFR LIMCH1 LMTK1 LPGAT1 LRP2 LRP4 LRRC1 LRRC7 LRRTM4 LSS LURAP1L MACIR MAG MAGI2 MAL MAN2A1 MANBA MAP1A MAP4K5 MAP7 MAPK6 MAPT MARCHF1 MATN2 MEGF10 MEIS2 MFAP3L MICAL3 MID1IP1 MKRN3 MLLT3 MOBP MOG MORC4 MPDZ MRPL17 MST1 MT-CO3 MTARC1 MTMR2 MTMR7 MYO1D MYO6 MYRF NALCN NALF1 NCAM1 NCAM2 NCKAP5 NCSTN NDFIP2 NDRG1 NDRG2 NECAB1 NECTIN1 NEO1 NFASC NFIB NINJ2 NKAIN1 NKAIN2 NKX6-2 NLGN1 NOP56 NOVA1 NPAS3 NPTX2 NR2F6 NRG3 NRXN1 NTM OLIG1 OPALIN OPCML OSBP2 OTUD7A OTUD7B PALM2AKAP2 PCDH10 PCDH17 PCDH9 PCGF5 PCSK6 PDE1C PDE4B PDIA2 PDZD2 PEX5L PGBD5 PHACTR3 PHGDH PHLDB1 PHLPP1 PHYHIPL PI4K2B PIEZO2 PIGT PIP4K2A PLA2G4C PLAAT3 PLCL1 PLD1 PLD5 PLEKHB1 PLEKHH1 PLEKHH2 PLIN3 PLOD3 PLP1 PLPP2 PLPPR1 PMP22 POLR2F POU3F3 PPIL6 PPM1H PPP1R16B PPP2R1B PPP2R2B PRDX1 PREX2 PRIMA1 PRKAG2 PRKD1 PRPF31 PRR5L PRUNE2 PTPN13 PTPRD PTPRK PTPRS PXK QDPR QKI RAB11FIP4 RAB30 RAB39B RAB3IP RAB40B RALGDS RALYL RAPGEF3 RAPGEF5 RASGEF1B RBFOX1 RBM28 RCAN2 RCN2 RELN RETREG1 RFFL RFTN2 RGN RHOBTB1 RHOU RIMOC1 RNF144A RNF152 RNF207 RNF220 ROBO1 ROR1 SASH1 SCD5 SCRIB SEMA3C SEMA5A SEMA6A SEPTIN4 SEPTIN7 SEPTIN8 SFR1 SFRP1 SGCD SGIP1 SGK1 SH3D19 SH3GL3 SH3TC2 SHANK3 SHC4 SHROOM1 SHROOM4 SIK3 SIRT2 SLAIN1 SLC12A2 SLC22A15 SLC24A2 SLC31A2 SLC38A1 SLC38A2 SLC39A11 SLC44A1 SLC45A3 SLC48A1 SLC4A2 SLC5A11 SLC6A15 SLCO1A2 SLCO3A1 SMIM29 SNRPF SNX33 SOBP SOX10 SOX2 SPOCK1 SPOCK3 SPTBN1 SRCIN1 SS18L2 SSRP1 ST18 ST6GAL1 STK39 STOML2 STXBP6 SUN2 SVEP1 SVIP SYNJ2 SYT1 SYT11 SYT9 TAFA5 TARS3 TBCE TCEA2 TCEAL4 TCP11L2 TECPR2 TF THAP3 THRA TJP1 TLE4 TLL2 TMC7 TMCC2 TMEFF2 TMEM144 TMEM151A TMEM165 TMEM235 TMEM38B TMEM64 TMTC2 TNRC6C TNS2 TOB1 TPPP TRIM2 TRIM9 TRPC5 TSPAN5 TTBK1 TTLL7 TUBA1A TUBB4B TYRO3 U2SURP UGT8 UNC5C USP54 VWA1 WDPCP WHRN ZBED5 ZCCHC24 ZDHHC11B ZDHHC20 ZFHX4 ZHX2 ZNF135 ZNF345 ZNF365 ZNF382 ZNF397 ZNF415 ZNF483 ZNF514 ZNF521 ZNF536 ZNF704 ZNF771
